Gene lists read by software from the paper's tables and supplementary files (Rummagene). Names were converted to human gene symbols, whatever the organism studied; row order is not kept.

Genes (8): GPAM, LEP, ADIPOQ, SLC2A4, PDK1, ADIPOR2, FABP4, KLF2
Column: 41598_2024_61673_MOESM1_ESM.pdf-0-Gene

Paper: PMC11091151
